Gene lists read by software from the paper's tables and supplementary files (Rummagene). Names were converted to human gene symbols, whatever the organism studied; row order is not kept.

Genes (324): HK2, PTPRA, KL, DDX41, LILRB1, NR4A2, SUDS3, NFKB1, SST, ZFP36, DDIT4, TOP1, RABL6, PLK2, PRDX5, PPP4R1, ABCC5, PTPRK, GABARAP, ACACA, RHOA, NR1D2, CCNG1, ACVR1C, MAD1L1, LRFN1, BCL6, RYR2, DHCR24, MX1, SLC2A1, EIF4H, PPT1, RFK, AMIGO2, SELENOS, NR3C1, DAPK1, LRP6, INPP5E, EIF1, PTPRG, INPP1, SEC61G, SLAMF6, CHI3L1, EIF4E2, CTSD, BAG3, NANOG, BCR, HTATIP2, COPS5, EGR3, ATF4, ISG15, ITGB3BP, SERPINF1, EIF4A3, CA9, DRAM2, FAM162A, EPHB6, MAP2K1, HRK, LCOR, HSPB1, EIF3K, HSP90AB1, GLO1, RPS3, FKBP1B, SNCA, CTNNBL1, PBX1, ING2, BLCAP, THOC1, CBX5, EIF3E, ZFYVE16, CCDC6, CDK5R1, FHL2, UCHL1, SDHA, AKTIP, SGK1, AKR1B1, IGF2BP2, PLSCR3, UQCRFS1, MT1X, MT3, TNFRSF14, NEUROD1, GPX2, ANKS1B, DUSP12, WIF1, AAK1, TMED10, SDHB, ODC1, FDFT1, MSX1, EIF3H, F3, GABRD, AKAP13, TAF9, IFI6, NDUFA13, HSP90B1, CBX4, PNPT1, G0S2, LGALS1, SKI, PARK7, NME3, TF, RNF34, PRDX1, DDN, UNC13B, YWHAZ, CRYAB, NDUFAB1, RRAGA, BCAP31, ABCC10, GPS2, MCTS1, RPS4Y1, GLRX, XRCC5, B2M, KIT, METAP1, COL4A2, RNF130, SPARC, SH3RF1, RACK1, EIF2B1, RAPGEF4, MIF, SLC47A1, GABRA2, ANXA4, MTOR, RHOB, IMMT, DUSP5, SCRIB, MXI1, TCP1, GPR37, RPS5, LMO2, GLUD1, MED29, PSEN1, STOML2, BCAS2, ATP5F1A, PPP2R1A, NAMPT, CUL3, NT5C3A, ZNF512B, OAZ1, PRR13, DVL1, TNFSF13B, HRAS, NDUFAF1, MLLT11, EIF3D, TMEFF2, RBX1, HSPA8, NPY, PPP1CA, SRCIN1, MADD, DCTN2, CD9, HBB, KDM1A, RUNX1T1, EIF3G, PTN, NACA, PARP1, RPS19, HIPK2, NFKBIA, MAOB, CIB1, STX8, NDN, NEK8, ANXA5, NBN, CAMK2B, S100B, PMP22, BFAR, RASD2, SOD1, PCNA, CDK5RAP3, RGS4, GATB, CIRBP, GNAS, AGT, PPID, GAPDH, CTBP1, OPA1, AP2A2, PTTG1, S100A6, PEBP1, RASSF2, PGRMC1, ASNS, TIMM50, NME1, RND3, PTRH2, TNRC6B, ALDH1A1, BDNF, E2F3, CALB1, APEX1, RPS4X, TNC, CSNK1A1, ZNF622, TAOK1, TMEM123, CAPNS1, PRKCZ, EFNB2, HTRA1, PABPC4, PIK3R1, GTF2B, ID2, RIDA, PAIP2B, PTGDS, LTF, SLC25A6, PFKM, HINT1, PPM1G, INTS3, NSMCE1, AHSA1, RNASE1, THRB, NAE1, VPS28, CBX1, RBP1, ACVR1, NRGN, EIF2B3, CEACAM1, VDAC1, C1QBP, SFN, SPP1, PTGS1, PPFIA4, CERS5, TP53BP2, CDK5, ICMT, STRADB, DIABLO, SUPV3L1, EIF4B, CAPRIN2, PLAGL1, GORASP1, IRF9, THAP12, LCMT1, NUDT2, PTPRO, ANXA7, EIF5, CCAR2, FIS1, AQP3, CIAPIN1, PAIP2, BCL11A, ATR, NDUFS3, DDX17, TSG101, NPM1, CLU, DPF2, EIF3I, MAP2K4, PLAAT3, EP300, SLC25A4, SET, NSF, DUSP6, ITPR1, ERCC3, TXNRD1, NFIL3
Column: 1752-0509-7-51-S2.xlsx-SuppTab2-Gene_Symbol
Caption: dysfunctions in core homeostatic pathways: protein synthesis, repression of RNA, and cell death/apoptosis (Table **2**)  Additional file 2: Table S2Differentially expressed genes identifying enriched homostatic processes through IPA analysis  Click here for file

Genes (73): CREBBP, FLNA, JUN, FOS, BDNF, PRKACA, MYBL2, CALR, TP53, TSG101, PRKCA, AKAP13, RACK1, FHL2, CTNNB1, PLD1, SP1, ELK1, NR2F1, EIF2AK2, CEBPB, PTK2B, AR, NFATC2, RANBP9, CDC25B, NCOR1, PIK3R1, NGFR, PRKDC, MDM2, BCAR1, PELP1, BCR, PCNA, TBP, PARP1, NOS1, YWHAZ, ESR1, NR2F6, CASP3, TAF1, IKBKB, SLC2A1, SNCA, EP300, CSF2RB, NFKB1, PPARGC1A, GAPDH, BRCA1, CDC42, CDK9, IGF1R, PLD2, NOTCH1, PTPN11, IL1R1, NR3C1, STAT3, RELA, UBE2I, MAPK1, ZBTB16, CITED1, MSX1, CCND1, HSP90AA1, NCOA1, HSP90AB1, HIPK2, BCL2
Column: 1752-0509-7-51-S3.xlsx-SupTab3-Gene_Symbol
Caption: the PPI network proteins that were above average for closeness, radiality, and eccentricity; the 7**3**  Additional file 3: Table S3Highly central genes identified through graph theory analysis  Click here for file

Genes (2027): LDLRAD3, HOOK2, CHGA, MAGI2, DPY30, SRSF2, PLEKHA5, SNX27, CCDC86, GABARAPL2, HP1BP3, SMG8, ECI2, ATP6V1G2, OPA1, RAB37, NARS1, CUEDC1, PAPSS1, PTPRG, SLC25A12, ANXA4, SLC68A1, SF3A2, ZNF487, EIF3E, FIBP, POLR3GL, DPF3, PMP2, CSDC2, HSD17B7, RNPC3, IRAK1BP1, TTC8, UBXN11, SEC22A, SMS, CSNK2B, COX17, ST18, NOC3L, RABAC1, UBE4A, KCNS3, PFKM, IRF2BP1, SRSF5, SERTM1, NUDT9, FIS1, FNBP4, PPP2R3C, CLK1, DOCK3, GGCT, CX3CR1, ANKRD39, H3-3B, TGS1, TMEM144, BBOX1, ATP5PO, UBN1, CUEDC2, KRTAP8-1, VSIG4, OSTF1, GORASP1, PTPRO, TMEM50A, PABPC4, SV2B, GLRX, TRAPPC6B, GSTM5, COX6C, NUP88, UBAC2, RASSF2, UFC1, ATP5F1A, TSG101, BCAS2, GFPT2, PFN2, ACTG1, COPG1, GRK3, GATD3, GTF3A, RUNX1T1, TMEM126A, FAM229B, GHITM, ZNF462, INSIG2, GOLGA5, IFT46, HMGB3, CMTM7, MCAT, MGST2, RIMBP2, DSP, MAP4K4, SST, AARS1, LMO4, FUNDC1, DNAJC1, C2CD4C, CA9, ACBD5, NELFE, STRADB, CDK7, TMEM212, KIFBP, ACVR1, GABRD, CXCL16, AKAP13, HLTF, RPL8, ARCN1, RPL17-C18orf32, CKAP5, MKKS, VTI1B, TMEM167B, SLC71A2, MAST3, MLLT11, TPD52L2, TM9SF2, REEP5, PJA1, NEU1, OSBPL8, REPS1, HADHB, SH3GL3, PCDHB12, FOXC1, BDNF, GLT8D1, INPP5E, ATP5MJ, RRAGA, LMBRD1, MIF, WNK1, HOMER1, MAP2K4, IFT43, NCALD, IFT20, EMC7, SYNPR, TMT1B, HAUS4, GDA, TMEM106C, SLC35B3, C1orf115, ODC1, SF3B5, ZNF7, P4HTM, ALDH8A1, PARK7, PENK, HSPE1, EMC2, CLNS1A, IK, CGNL1, SLC25A46, UQCR10, HTRA1, JPT1, UBE2Q2, PRR12, NANS, SPINT2, LEPROTL1, SAP18, TBC1D24, ANXA7, ESF1, STMN2, PLSCR3, CRYL1, PAIP2, THOC3, TDRD9, PRCP, MSANTD2, VMP1, SPMAP2, AKR1C3, UNC5D, LRFN1, CENPS, IDH3B, INTS3, NXPH2, STT3B, SULT4A1, GATAD2B, VPS16, ATP6V1D, CALB1, SPMIP5, APLNR, TSNAX, CFAP36, DPCD, COX6B1, MXI1, USPL1, SLC22A15, MID1, RAI2, ZNF738, RFC4, RAP1GAP, PTGS1, SNRPD3, ING2, PTPRA, SLITRK1, FAM220A, NRGN, PEDS1, PODNL1, ATOSA, PPM1G, CHMP2A, LDB1, PPIL3, NECAP1, ABCC5, DCTN6, GPR158, SFSWAP, AREL1, EIF4A3, EAPP, FAM32A, TCEAL4, DDX41, PRPF18, SEC61G, PHYH, PSMD7, LIPG, JAKMIP3, AP2B1, NDUFS5, SECISBP2L, CFDP1, TRAPPC4, CLDN10, RNASE1, HIVEP2, VPS39, TUBA4A, ADCY8, LYPD6B, COTL1, ZNF32, SCAMP5, EBP, SERPINA3, TSPAN7, KHSRP, CHCHD6, MRPL23, SKI, SDF2, ARB2A, CEBPZ, SFPQ, VPS28, ETFDH, THYN1, PPCS, GABRA2, SLC25A6, PARP2, GALNT18, PROS1, MRPS35, BRINP3, DAD1, INPP1, UFD1, CHST10, CLU, RPN1, SLC24A4, ABCA3, CCT8, DAAM1, DCUN1D5, TCERG1, MED25, SLC2A6, POLR2H, SV2A, LYRM1, AKR1A1, CYP4F12, HAUS3, CDC123, MEAF6, C14orf119, ROPN1B, EIF3H, EPHA5, TMCO1, TAOK1, ROBO3, EFNA5, TMEM255A, CCDC149, UBA1, TNC, SLC35F3, LAP3, HOPX, AK6, TCP1, APOO, PHYKPL, SH2B2, MT1X, PSEN1, NRSN1, CPTP, SYPL2, MAP1B, SCN3A, FOXO6, TMED3, CDC42SE1, FAM234B, TSPAN18, MED10, ACTR10, NTM, MAP9, GPR4, ATIC, FUCA1, SNX31, PAIP2B, NRBF2, DDB1, CTNNA2, COX4I1, HLA-DRB1, CCNT1, ZNF467, H4C3, CDO1, ALG8, MYLIP, IPCEF1, ZDHHC23, NDST3, GKAP1, IL17D, MISP3, PTER, RSRC2, SLC9A6, KDM7A, TMEM151A, KLHL34, GGT1, KANSL1, ATP6V0B, SERPINF1, CADPS2, RASA2, ERRFI1, UQCRC1, FN3KRP, DAPK1, SGIP1, SULF2, RTRAF, MRPL3, PRCC, RASGRF2, PANK4, KLHL2, POP5, SRP68, PSMB1, KLK7, OTOGL, MBTPS1, HMGCR, TMEM135, PNPT1, CTSL, NIT2, ATP6V1E1, MRM3, BCAS1, SOWAHA, STX18, PIGU, CASKIN1, MIER2, KLC1, MINK1, CERS5, FBRSL1, PPWD1, ZHX2, KCNG1, TMEM117, EEF1E1, CTR9, RFLNB, FHOD3, SPATS2L, PSMG3, DUSP12, PSMC3, C3orf80, SLX4IP, PTMS, POLQ, LRRC4C, NT5C3A, SLC20A1, HSPBAP1, HRK, RBM27, EIF3D, GNG3, NUP93, NR4A2, HSPH1, EPB41L3, PGBD4, PET100, OXA1L, TNS3, GPN1, NSG1, DAAM2, CEP83, CDH13, EIF2B1, GNPTG, TIGD1, S100B, COPS3, GPBP1, LSM7, ZNF827, PPP1R2, RIMOC1, TRMT112, PSMD8, HNRNPM, EEF1D, AP2M1, CMAS, PLXNB2, TMEM132C, RPS24, TIMM50, HDHD2, KPTN, LZTS3, LY6H, SPARC, HMG20A, HPRT1, NME7, TMEM183A, AMPH, CCN3, ACTB, PTMA, PLEKHB1, ITGB1BP1, CRYGS, RPS4X, PUM3, RPA2, LPL, PPIB, MRPL39, RBM6, ARRDC3, MRPL14, CAMLG, NDUFA13, GAREM1, MYG1, LMO3, NGLY1, PTPRK, TF, KCTD13, HMBOX1, VPS25, GLO1, FEM1C, KDM5D, PHACTR1, PFDN2, PRKAG1, KCTD21, MRPL34, YARS2, TRIM47, NBN, LARP7, RORA, PSMB7, ERMAP, ZFYVE16, EXOC8, HBB, ECHS1, MED29, GABARAP, SNRNP25, NUP85, DYRK4, EIF1, WFDC12, VRK3, XRCC2, SCRG1, MRPS23, SGCE, SLC35F1, ICE1, YBX3, EEIG2, PTRH2, ASB12, ZNF75A, BICRA, CNN3, UQCRH, DVL1, CTNND2, MAD1L1, GRIPAP1, ZNF573, MX1, RPS11, ERH, PHACTR3, RBMX, HTRA4, APLP2, NKIRAS1, RBX1, ARMH4, OPTN, CCT7, NFKB1, CHRM1, RAB26, CABP7, TOMM34, CKB, RACK1, NUTF2, PDHA1, WDTC1, GLCE, JAKMIP1, DHX15, MCU, MORF4L1, ANKMY2, MCCC1, USP39, CRYAB, HSPA1B, PRIMA1, NR2F1, PRB2, EGR3, NCCRP1, DMAP1, SCCPDH, DCHS1, ZNF133, CDK5RAP1, ANAPC10, VPS51, NSMCE1, DDX17, BBX, CFL2, GPR22, ERFE, GCNA, POLE3, SRRM2, ORC3, NEUROD6, TMEM97, PIGP, GAPDH, ZNF562, ZFR, CNDP1, PHC1, PLGLB1, NDUFB4, IFNGR1, ZNF883, CLSTN2, NKX1-1, SMC3, DENND2A, HIRA, FAM217B, PPP1R14C, TOMM20, SLC25A11, NPM1, TYW2, HCN1, HNRNPH2, TMEM205, ELAVL3, ICMT, SMIM12, LTF, PEX5L, RNF4, CSRNP3, GYG1, RNF149, HSPB1, SDHA, CHGB, ACD, NPTX2, PGK1, RPL15, PLPP6, BUD31, PRKCZ, CDK5, DHCR24, ACAD8, NAV2, SEM1, SPNS2, SLITRK3, DDX25, FTL, ARMCX2, NCAPD2, PPIP5K2, NKPD1, RAPGEF4, PLEKHA1, VIP, ADIPOR2, IMPDH2, HEPACAM, MTERF2, MED15, TCAF1, NDRG4, COPS4, DGUOK, DCTN2, ZNF512, RHOB, UQCRFS1, PAK1IP1, MRPS7, RPL4, YWHAH, MT1M, FCHSD2, CLTC, AGO3, FAM149A, SMIM43, ZNF263, MRPL32, OTUD3, COA3, SETBP1, SRRM1, TTLL7, NIF3L1, HK2, HRAS, CARTPT, MEST, HTR2A, RPL11, BAALC, PSMD11, GPR83, EHMT1, EEF2KMT, OSGEP, DPP10, HSPA12A, UPRT, HERC6, ERCC3, AHCY, SLC24A3, GTF2B, ZUP1, CSRP1, PPFIA4, H2BC21, PLPP4, HSPA8, HSPA2, NRXN2, METTL3, WWC3, PSMA3, VPS26B, TBCB, ACSS1, LRRC25, MCTP1, NR1D2, SDF2L1, DCAF4, GPR26, MICU1, ZNF189, FDFT1, GRM5, BCL11A, PEG10, TM2D2, RARS1, LTA4H, EIF3M, NFAT5, RGS20, NQO2, HEXB, PPIG, CSRNP1, ZNF354B, ADSL, ACTR6, ZBTB20, MRPL58, CCDC137, RNF34, VDAC1, HTATIP2, ABCC10, CEACAM5, SYN3, EIF4E2, CTNNAL1, RPLP2, METAP1, CYB5D1, EEF2, KCND2, BEX5, TCIRG1, CYP46A1, NRBP1, ANXA5, ETNPPL, TARBP1, SOD1, MYL6, MRPL33, MRPL13, NANOG, DUSP5, GRHPR, SEMA6A, ASTN1, NEUROD1, KL, ABRACL, AMFR, MMUT, ZNF362, GOT2, FAM186B, NAMPT, GPRASP1, ARF5, BABAM1, EFEMP1, IMP4, IDI1, MAL2, RNF175, UBL5, HYCC2, TMEM167A, BCL9L, HS3ST1, TTC17, PHLPP2, DNAJC7, TRAM1L1, ME3, ERAL1, MFHAS1, AJAP1, COX5B, APEX1, CTHRC1, ZBED8, RETREG3, NRXN3, OXSM, ZNF266, SORL1, PMP22, GABRA1, IGF2BP2, ANKRD46, RAB21, TMEM108, APOD, TFB2M, EPCAM, ILKAP, UBXN4, GSAP, PEF1, TAF1L, ITPR1, FBF1, ZBTB21, SERINC1, CD63, NDUFS6, SEMA4C, SLC2A1, TMSB10, H2AZ1, RGS1, ANO8, GDE1, SLC1A6, ATP1A3, ZNHIT6, CDK5RAP3, GNPDA2, SLC25A3, COL6A3, NXPH1, CINP, PPID, ZNF337, SCN1B, SRI, ATP5F1C, PRPF8, LGI1, MICB, DNAJB6, PMM1, LSM12, SLC16A14, UFSP2, SLC26A8, PSMD1, TARS1, SBK1, ACVR1C, NHLH1, SRP54, ATP1B1, ETFB, GPX2, TNFSF13B, NPTXR, NDUFAF1, CRLF3, ZCCHC17, TMEM200A, NMRAL1, HARS2, FAT1, DIS3L, PSMA2, NAA20, MAD2L1BP, TTR, STT3A, SLAMF6, UCHL1, MAFF, MRPL24, GOLM1, TTC9, FAM241B, TUBB4A, POLD2, TMEM132D, TTBK1, PTTG1, CMPK2, ZNF385A, GATM, WASL, EPHB6, CALM3, MTOR, ANAPC13, WASHC3, FAM89A, RPL27A, PPP1R16A, TENM2, TNFRSF14, CASD1, MRPL55, L3MBTL3, QARS1, THAP12, POP4, OXCT1, TSGA13, PCNA, DDX39B, NHP2, RSPH10B2, UNC13B, GAP43, PCDH10, SNRNP27, NXN, TNRC6B, TCEAL1, SDR16C5, ANKRD9, PNMA8A, NAXD, RIDA, C11orf87, KDM3B, RAB33A, RPRML, ANKDD1A, UBC, NEURL3, MAT2B, NEGR1, MNT, NPY, TIGD7, NXF1, MADD, CBX7, TTC9C, AQP3, KDM1A, MTHFD1, ZFAND2A, PRDX4, NGRN, TPI1, ANK2, BRD9, DRG1, PRR3, IFT172, TSPAN5, PTPRD, HBA2, GRP, RTF2, CBX1, PPT1, MICAL1, PKIB, BIN1, CPSF3, CRY2, GABRB1, CUL1, UQCC4, EDEM1, CLASRP, DTNBP1, PRDX1, PFKFB3, BRD2, RGCC, SPATA2L, TMX2, POLR2I, FAM162A, KBTBD11, S100A13, ADGRL1, ADIPOR1, TPRG1L, PNMA1, CUL3, RSKR, SPHKAP, LILRB1, ZSCAN21, MPV17, ALAS1, ELFN2, DDN, INTS10, HCCS, MED9, KIFC2, ARPC3, IFIT1, TATDN1, NELL2, PCMTD2, UBE2N, CHD1, ATP6V1H, DLD, HEBP1, CCNDBP1, PI4KA, ADSS2, TIMMDC1, CEP126, TMEM178A, ZNF791, CKS2, NAE1, KHDRBS2, INHBB, RAB4B, TMEM123, GBE1, DISP2, HEBP2, TMED10, TBC1D19, NFU1, MANSC1, MRPS22, ENTREP1, AAK1, QTRT1, SHOC2, TBX19, RAB9A, ENO2, PLA2G12A, DCPH1, CHORDC1, FKBP1B, ENTREP2, COQ9, SF3B4, MRPL18, BAG3, MAP4K3, KLHDC10, CWC27, GNPDA1, BCR, SCN1A, FASTKD5, CDR2, MRFAP1L2, CCT4, ANKRD27, C15orf61, RNF130, C3, KLHL12, GSTA4, LSM1, ZNF469, ZNF627, DRC9, PRPSAP2, MDH2, NGDN, NDUFV1, MLIP, BCCIP, NDUFA9, OCIAD2, CCDC32, GMPR2, TMEM160, SPATS2, BTBD10, PLAGL1, TCERG1L, IDH3A, CHCHD2, PARN, PIK3R1, ANKRD10, CIAPIN1, MARCKSL1, PSMD4, GLUD1, RBM3, MYL12B, CCM2, SLC35B1, NUDT15, ZBTB8A, OPALIN, SLC1A3, NOL8, SELENOS, XRCC6, KLHL21, SYNGR3, ASNSD1, LRRC57, ATP6V0D1, SLCO4A1, RHOU, EIF3K, KCNJ2, ODAD1, DDX10, CASC3, SMYD3, MMGT1, HSDL1, ARHGEF25, RPS3, LPAR6, DDX5, S100A6, DPM2, GPS2, SLC9A5, ERP29, RPS5, CRYZ, GDF1, CPNE6, ENC1, PSMD14, LIX1, STOML2, NDUFAB1, SUPV3L1, SUDS3, NUP107, TMEM203, GLIS1, GRM3, TM2D3, TCEAL7, RAPGEFL1, INTS14, ODAD3, CDC37, ZCCHC12, EXT1, ORC6, GSTO1, RHOG, HHATL, KARS1, UTP6, CYP2R1, ALKBH6, IRF9, IQSEC1, NDUFA12, PRB3, VMA22, UBA52, CRIM1, MRPL47, TIGAR, GLS2, NUP42, CAPNS1, PGRMC1, SHISAL1, PRMT9, SNRPD2, FABP3, AMER2, NSA2, TRO, CARS2, SYT6, CEP97, RPL34, RYR2, TTC19, RYR3, CCDC3, TMEM169, SRSF4, CBX4, CD9, UPF2, NSF, PILRB, RNASEK, PCID2, CEMIP2, PHB2, SH3BGR, DENND5A, SNAP25, SANBR, ARK2C, RPL35, SDHB, DEAF1, TMEFF1, FDPS, ZW10, TIGD2, BCAP31, PDGFRA, AMZ2, PSMD13, CA10, PABPC3, SLC25A33, LHFPL6, BUD13, PLPPR4, GNAS, CES4A, RIPOR2, THAP4, PRPF3, KRR1, ISG15, OPHN1, PTH2R, RSPO3, TMIGD2, PCMT1, PPP2R1A, SYT1, ECH1, SATB2, ZBTB7A, ACTMAP, TEX48, DPF2, GARS1, GFAP, ROMO1, USP10, INA, CCNG1, MANBA, ARHGAP36, SNX17, STOX2, POGZ, ELOVL4, GPS1, DDIT4L, ILF2, RASD2, TSPYL5, ADRA2A, MRPS9, SIPA1L1, FAM50A, HINT1, CCNJL, AKTIP, ID2, ZSCAN18, APOC1, DOK6, ADAMTS1, RELCH, OSTC, PSMG1, IARS1, SLC7A14, PRELID3A, FAM107A, PSAP, PODXL2, SCPEP1, PSENEN, ZNF415, RPL36A, SPARCL1, NFIL3, ENOPH1, SARS1, AGAP1, PLP1, RAB11A, FZD7, PPP1CA, ANKRD11, TXN, AHRR, ATP6AP1, SEC13, PLD3, SNTA1, HIPK2, SPCS1, UBXN7, BCL6, MRPL27, PAF1, PAAF1, PARP1, PPP1R3C, GPR37, NELFCD, SET, AP2A2, GUSB, SUZ12, FIG4, METTL23, GGA3, TAC1, COMMD3, ST8SIA2, SHISA2, APMAP, ALDOA, RPL3, NDUFB6, DRAM2, TCEA1, COPG2, NOP10, ZNF629, RAB3A, ATF4, DNAJB11, YPEL5, CACNA2D3, UQCRC2, DYM, ZDHHC13, NTAQ1, VBP1, LSAMP, SERPINE2, MSL2, GPX4, RSL24D1, A2M, HAGH, BPGM, CCAR2, CREG1, TMEM14A, ZNF664, GABBR1, SLC14A1, NLRC5, IFI30, SPTAN1, THRB, STRAP, IARS2, SH3GL2, TMEM176A, PABPC1L2B, NOP56, CLDND1, PBX1, ACTR1B, MDH1, TERF2IP, VRK2, DCTN1, GABRA3, CREBRF, CDC16, NRDC, SNAPC1, SLC39A10, TDRD7, SCGN, UHMK1, MCTS1, DHX29, SLIRP, PITRM1, UNC50, HSP90B1, RALYL, ANKRD6, CSAD, RPS19, SMIM19, GNB2, SFN, MRPS27, ZIC2, NDUFB5, COL24A1, COPS6, RETREG1, RPF1, ZNF195, ADAM23, TOP1, VAMP7, LYSMD4, CACHD1, ZNF559, BSN, WDR70, MT3, PRPSAP1, RNF139, STARD4, BMERB1, ALDH1A1, VWA5A, EOLA2, DDT, PCBP1, COPS5, MANBAL, NUDC, MATK, TEX10, POMT1, PSMA5, DUSP6, CTSD, TMEM126B, SLC39A11, CMIP, SYBU, EIF3I, MSX1, CAP2, FMNL2, FAM178B, EIF6, ANKRD23, MRPL17, TIMM8B, LAMTOR4, MARK3, UBFD1, AUH, KRT222, BEND5, ZDHHC7, CAPRIN2, HSDL2, RBMS3, SNX14, ASNS, NUDT19, RND3, SS18L1, SNRPB, MTMR4, TRAPPC12, SAFB2, C15orf40, CHAC1, DCXR, GALNT1, ZFC3H1, CCDC186, MRPL9, ZNF23, NFKBIA, SNRNP35, RGS7BP, TMEFF2, HLA-DPB1, MAP2K1, WBP2, LGALS1, FLRT1, CCK, REEP1, PCCB, MAEA, PEBP1, ARPC4, UBR7, SDC4, TSHZ3, MAOB, SNX30, NAXE, STAU2, PNN, EIPR1, ZFHX2, EBNA1BP2, GREB1L, RRP36, CTBP1, PTGDS, AKR1C1, ARV1, ARL2BP, RPS20, CCDC6, MRFAP1L1, RPL18, BLCAP, INTU, EDF1, ALG6, NSG2, NKD2, ZDHHC22, TOB2, MPP1, NPTX1, SMYD2, PCYOX1L, XRCC5, FBXL5, ACTR1A, RPS27, ASMTL, ROBO2, MEIS2, FAM133B, STX8, PSMB4, DIRAS2, B2M, PSMB6, COL5A3, NASP, LRP6, EFNB2, ARRDC4, ACAT2, FEZF2, SEPTIN5, NARF, NDUFA8, NAP1L5, GAS2L1, PLLP, PRH2, JOSD1, GLOD4, PNISR, SCRIB, ITGB3BP, GALNT17, RGMA, CREG2, POLD3, RPS6KC1, GRB14, SH3RF1, NDUFA11, ARX, COL5A2, SNRPF, KLHDC2, NPC2, TAF7, NFIC, HSP90AB1, KCNB1, RABL6, RAB8A, TANGO2, SMIM15, RAB22A, CIRBP, DUSP8, MRPS28, GPR155, LRIF1, TMEM69, FBXO34, SOX8, PPA1, KRT72, G0S2, GPR52, KCTD4, HMGN1, TPSAB1, MT1H, AGL, KCNK1, GOLGA7B, TYW1, ZNF622, PTGES3, TP53INP2, ZNF593, PFDN5, CDH18, PRR13, NSDHL, NRN1, NYAP1, PTTG1IP, RNPEP, CPEB4, LCMT1, THOC1, FHL2, CRMP1, ZNF776, PSMC1, NMRK1, CTNNBL1, CARM1, CPNE2, PRDX5, RPL36AL, NME4, UBE2E3, LCE1E, CNOT11, MTPN, POU3F1, EAF1, E2F3, RBM10, CAV2, PGBD1, TCEAL3, NACA, KRTAP9-3, PLAAT3, MRPL52, CALY, ALDH6A1, LRP1B, CDAN1, SAMD1, LAMP5, AP3M2, RPL13A, ZNF692, PWWP3B, SAC3D1, PLXDC2, DAB1, RPS4Y1, DNAJA1, WDR19, KHDRBS3, ZNF213, NDUFV2, CTSA, SLC5A3, MRAP2, TRHDE, RNF13, ZNF581, SHROOM2, EIF3G, MAGED1, MADCAM1, NXPH3, PFKP, DHRS7B, FAM43A, C1QBP, NUDT2, ATAD1, STAM, FAU, SIN3B, QDPR, MPND, ACP2, ATRAID, PIPOX, LETMD1, C12orf57, ZBED5, PREB, ANKS1B, CMTM8, OAZ2, CRCP, ALDOC, DIPK1A, YTHDF1, ATP1B2, TTC9B, PNMA8B, CDK5R1, GUK1, BSCL2, SLC30A9, SUSD4, HLA-C, COL4A2, CAMK1, NAT10, UTP18, SYCE1L, ERMN, NDUFB10, EMC3, PHYHIP, C12orf76, MTFR1L, MRPL16, PRC1, AHSA1, SPP1, FAR2, ACOT13, ZNF771, CCNH, TALDO1, PTN, TRAPPC5, ZNF532, DMXL2, C18orf32, CHI3L1, ABCA8, BDH2, FOLH1, MANEAL, ZMAT4, CIPC, COL11A1, HMGN4, ZNF580, PSMD2, FBXO7, MPV17L, CEP295, MMADHC, TRIT1, ATP5MC3, CAMK2B, INTS12, MTCL1, SNCA, RPS12, LDHB, EIF5, ARPP19, TRIP12, PDYN, TRMT10C, POLR2G, EGR2, C1orf216, MICOS13, IMMT, ZDBF2, MPRIP, SNX10, NME1, CBY1, PLAC8L1, LENG8, SEMA5B, LRRC75A, PMPCA, EMC4, RILPL1, ARHGEF10, OPN3, EIF4H, TSPAN3, ERC2, NEURL1B, GSDME, CD83, KMT2E, PSMB5, ATP6V1B2, LENEP, CA4, PLK2, ENPP2, DDIT4, CRAMP1, ELL2, INO80C, SNRNP48, PRIMPOL, AMIGO2, SLC47A1, ATR, SSR4, GNL3, GPR88, TP53BP2, NUP54, SGK1, OAZ1, SSBP3, KIFAP3, LAMA5, PITPNA, SPOCK1, KLKB1, PSMC5, DDX1, CUTC, MXRA7, IGSF10, PSMA1, CETN2, LCOR, PCP4, ITM2C, ZNF785, IFI6, ASCC2, EP300, LMO2, UGP2, TXNRD1, NEFH, MTCH2, KIAA0232, AP1G2, ARHGEF6, RTN3, ENDOG, SLC38A12, CBX5, F3, RFK, WASF3, MTX2, GOLGA8B, SLC35E2B, ZNF510, GPI, CFAP20, NAV1, SEMA5A, FNDC1, C1QB, ZFP36, CBLN2, PPP4R1, HS6ST2, OXSR1, RBP1, CCT3, GRAMD2B, MYL12A, ARSK, CLTB, NDUFAF2, AKR1B1, SERAC1, CIB1, ZNF512B, NDUFS3, GABRB2, COL21A1, EVI2A, PSMD12, ANXA6, UQCRQ, ATP1A1, ZFPM2, MEF2C, EEF1A2, UNC5A, RHOA, KIAA0513, TOX3, CLEC2L, DIABLO, ADCYAP1R1, MRPS33, ATP5F1B, FLRT3, RASL11B, STRBP, SMURF2, CZIB, ZDHHC11, SRP9, VPS45, DRC11, AGT, MED13L, PM20D2, LDHA, MRPL15, HMGN2, SVOP, YWHAZ, TIPRL, COQ10B, RNF157, FAM241A, SLC17A6, NDN, WIF1, NXNL1, SKIC8, RPL7A, ENTPD6, SLC13A4, HNRNPL, COX7A1, EIF2B3, PFN1, MPDZ, EFCAB7, CHCHD1, EPDR1, BEX4, ZNF18, MAP1LC3B, UXS1, BCS1L, AMOTL2, AP2S1, TFEB, EIF4A1, ZNF608, ELMO1, SERPINI1, NVL, MRPS14, ANKRD53, NR3C1, BFAR, ASH1L, RGS4, TXNDC16, SRSF9, ZFP62, COQ3, CSNK1A1, RPL30, SNAP91, ACO1, GATB, HS3ST2, PYGB, NDUFA1, TUBB, TTC1, CDH8, ACO2, HAPLN4, ZNF875, BLVRB, ANAPC5, L1CAM, KTN1, FOCAD, SLC25A5, GRIA1, RCAN2, TAF3, EFR3A, ALKAL2, ACYP2, TTLL1, OSBPL9, LRRC49, PSMB2, EIF4B, PLRG1, LAMB1, SH3BGRL2, FAM193B, GCA, PDIA6, GOT1, SLC25A4, IGSF11, ZNF140, KISS1R, NEK8, DDHD2, KIT, CXCL14, CEP104, RAB5IF, CSNK1G2, RWDD2A, GTF2E2, SMCO4, NME3, ALKBH3, BBS2, VPS29, DNAJC8
Column: 1752-0509-7-51-S1.xlsx-SuppTab1-ID
Caption: Utilizing a false discovery rate of <0.05, we found that 2**1**  Additional file 1: Table S1All differentially expressed genes (FDR<0.05) between AD and control  Click here for file

Paper: PMC3702487 (part 1 of 2)
